Paper: PMC7319455
Source: Rummagene, which extracts columns of genes from supplementary tables. Genes are given as human symbols even where the study used another organism, and not in the table's order.

Column: gkaa166_supplemental_file.docx-1-Models
Caption: validation set, keeping the ratio of the actives (inhibitors) and inactives (non-inhibitors) constant (See **Supplementary Data S1**)  Click here for additional data file
Genes (5): CYP2D6, CYP1A2, CYP2C9, CYP2C19, CYP3A4
